Gene lists read by software from the paper's tables and supplementary files (Rummagene). Names were converted to human gene symbols, whatever the organism studied; row order is not kept.

Genes (9): B2M, CD3G, CDC14A, CRK, DCN, PDGFRB, SMAD7, TNFSF4, WDR48
Column: bts391.nxml--Unnamed_1
Caption: several of the predictions made at the top of the 1st quarter were supported (**Table 2**)  Top 10 co-cited predictions: the top 10 co-cited predictions with co-citationPredicted partnerCD3DALKTNFSF4CALRCDC7SMAD7GRB7ACVRL1IL18ERBB2

Genes (10): ACVRL1, ALK, CALR, CD3D, CDC7, ERBB2, GRB7, IL18, SMAD7, TNFSF4
Column: bts391.nxml--Unnamed_2

Paper: PMC3436818
